Paper: PMC7655023
Source: Rummagene, which extracts columns of genes from supplementary tables. Genes are given as human symbols even where the study used another organism, and not in the table's order.

Column: main.nxml--Antigen
Caption: 0.5% Triton-X for 30 minutes at room temperature and stained overnight with primary antibodies (**Table 1**)  Primary AntibodiesACE2ACE2 (used for costainings)SARS-CoV-2 spikeTMPRSS2CASP3CHGAMUC2LYZEcadSARS-CoV-2 nucleocapsid
Genes (6): ACE2 CASP3 CHGA LYZ MUC2 TMPRSS2
